Paper: PMC6568240
Source: Rummagene, which extracts columns of genes from supplementary tables. Genes are given as human symbols even where the study used another organism, and not in the table's order.

Column: Table_2.XLSX-MITOCHONDRIAL_GENES-OFFICIAL_GENE_SYMBOL
Caption: Click here for additional data file
Genes (165): TIMM50, AIP, PMAIP1, COX6B1, LRPPRC, NDUFS4, RHOT2, SFN, HSPA1A, NDUFB10, SH3GLB1, SDHB, ATP5F1B, B2M, MIEF1, TOMM40L, NDUFB2, TOMM20, TIMM9, ATP5MF, SLC25A16, SLC25A15, SLC25A30, SLC25A25, NDUFB6, ATP5MC1, NDUFA5, SDHC, COX10, OMA1, SLC25A23, ATP5MC3, SLC25A4, CYB561D1, COX6C, MSTO1, COX5A, NDUFA8, SIRT3, BBC3, TOMM70, TOMM22, SLC25A21, SLC25A22, ASB1, GAPDH, BCL2, MTX2, MPV17, RPLP0, SLC25A12, MFN2, GRPEL1, EDN1, TIMM10B, AIFM2, OPA1, MIPEP, COXFA4, SYTL2, ATP5F1A, BNIP3L, NDUFB7, COX8A, NDUFA6, FIS1, ATP5MG, NDUFB3, SOD2, SLC25A24, TIMM22, DNAJB1, UQCRC2, CPT1B, RHOT1, HSPD1, SLC25A20, TOMM40, TIMM23, CDKN2A, UQCRFS1, NDUFA2, TOMM34, SOD1, UQCRQ, SLC25A3, TIMM10, SDHA, NDUFS5, NDUFB8, SLC25A10, PPARGC1A, NDUFV3, IMMP1L, NDUFA3, DNM1L, COX6A1, COX7A2, TSPO, ATP5F1C, NDUFS3, NDUFS1, NDUFS7, PPARGC1B, SLC25A19, UCP2, YME1L1, PINK1, BNIP3, MFN1, BID, TP53, NDUFS6, ARRDC3, BAK1, SLC25A27, TIMM17A, ATP5ME, NDUFV1, NEFL, NDUFB5, NDUFC2, GADD45B, NDUFA10, SDHD, COX18, SLC25A1, STARD3, ATP5MC2, UQCRH, ATP5PB, UQCRC1, SLC25A17, MARCHF5, HSP90AA1, SLC25A2, NDUFAB1, ATP5PD, MIEF2, SLC25A31, TIMM44, SLC25A13, NDUFC1, NDUFB9, IMMP2L, BCL2L1, COX5B, PPA1, PRKN, UCP3, NDUFS8, ATP5PF, CYC1, CPT2, COX4I1, NDUFS2, ATP5PO, COX6A2, TIMM8B, NDUFB4, NDUFV2, COX7A2L, SLC25A37, UCP1, NDUFA11

Column: Table_2.XLSX-ROS_GENES-OFFICIAL_GENE_SYMBOL
Caption: Click here for additional data file
Genes (369): AHCY, GSTP1, AASS, COX5B, AKR1D1, CYP39A1, FMO3, EHHADH, ACADM, DDO, NNMT, CPT1B, ADH1A, CYP4A11, ALKBH8, GSS, ALKBH3, CYP3A5, CPT1C, GSTM1, ADI1, CBS, CYP2B6, AKR7A2, CYP2A13, DHFR, NOXO1, BLOC1S1, PRDX3, ERO1A, ALDH16A1, ALDH6A1, DOHH, COX20, ECH1, CYP1B1, COMT, AMACR, GPX4, ADIPOQ, CYP2E1, CYP2C19, BCO1, GSTO2, NOX1, DECR1, ALOX15, CYP2D7, ALOX15B, ADIPOR2, CYP26B1, ACADVL, COX10, BLVRB, ETHE1, DBNL, CYP2U1, CYP4V2, FADS6, BCKDHA, ALDH1A2, GLYAT, TXNDC2, DNAJB9, FADS2, ALOX12, DUS4L, CYP4F2, CALM2, DUS2, OPLAH, FTH1, ALOX5, ALDH9A1, AKR1C8, CREG1, FADS1, DNAJB11, AKT1, DHRS9, COX6B1, ACADSB, ALDH3B1, GSTA3, ALDH3A2, CYP19A1, CYB5R4, COX4I2, CYB561D1, ALDOB, SELENOS, APOA4, ENOX1, COQ7, DUOX1, DHODH, ADH6, CAT, DNAJA3, COA6, MGST2, AKR1B10, BDH2, PRDX2, CP, ADH5, ALDH18A1, ALKBH1, HSPA1A, ACOX1, FMO2, APEX1, CREG2, MPO, ENO2, ACAA1, DHCR7, ALDH1L1, ECHS1, CYP24A1, DUOX2, ACO1, CYP2S1, CTBP2, PRDX5, COX8A, APOA2, MAT2A, CYP26A1, BLVRA, CYP3A43, CYP11B1, DEGS1, CYP4B1, ALDH1A1, PAOX, ALKBH6, ACSS1, MTFR1L, CYBA, CBR1, CPS1, AOC3, DIO2, CYP4X1, MTFR2, APOA1, DNAJC8, CYP11A1, CBR3, CYP2D6, ACAD10, EGLN1, CYB5B, ADH7, DHRS1, CYP4F22, CYP27C1, ALKBH7, CCT8, BDH1, DHRS4, CCS, CYP4F11, CYC1, CYBB, CHML, FMO1, CYP27B1, CROT, ECSIT, CALM3, CYP8B1, EGLN3, ASPH, CYP51A1, ACADL, CYB5R3, CBR4, SOD1, AKT2, AKR1C3, ACSM2B, SOD2, DLD, DMGDH, ACAD11, GPX3, ALDH3B2, ALDH4A1, ACADS, ADHFE1, GGT1, GSTO1, CHCHD5, MAT1A, CYCS, CYP2C9, CYP1A1, ABCD2, GSTM4, CYP21A2, COX15, DHRS2, DUS3L, CYP4F12, AKR1C4, COQ6, ACOX2, CYP1A2, CYB5A, RIOX1, COX19, ENO3, CYP7B1, CH25H, GPX2, GSTA2, COX4I1, ASPHD1, CYP3A4, EGLN2, CSDE1, BMP2, COX6A1, GSTA5, AIFM2, CYB561A3, CYB561, ACAD8, DCXR, ALKBH5, CS, ACOT8, ALOXE3, FAXDC2, CFAP61, ALDH5A1, CCT7, CYP20A1, ADH1B, NCF1, ALDH2, ABCD3, ETFDH, ALDH8A1, ALDH7A1, NAT2, AGPS, AIFM3, NOXA1, DHTKD1, AKR1B1, CYP2J2, ENO1, CYP4Z1, PAPSS1, DHRS13, CYP17A1, CYB561D2, CHDH, CYP2R1, CYP3A7, DHFR2, CYB5R2, GSTZ1, PRXL2A, CYP2A6, DHRS7B, DAO, CYP2C18, COX7C, ACSM1, ALDH3A1, CYB5R1, CYP2F1, ADH1C, MGST1, CPT1A, ADRB3, CHCHD4, ADIPOR1, DNAJC5, ACOX3, BAX, AOC2, CYP2C8, DHCR24, ACSS2, ACAD9, NAT1, NOX4, ALDH1B1, DLST, MTR, CPOX, ALKBH4, DIO3, CYGB, MGST3, AOX1, BBOX1, ETFA, GSTA4, DUS1L, TXNRD1, CYP27A1, CALM1, ALOX12B, KEAP1, DHRS3, TXNRD2, CNDP2, CRAT, GSTM5, COX5A, BPNT1, AKR1A1, GCLM, EPM2A, COQ9, CYP4F8, AGL, DHRS12, COX6C, BCKDHB, DNAJB6, DIO1, CRYZL1, CYP11B2, DHRS7, FA2H, D2HGDH, AKR7A3, DLAT, CRYL1, CYP7A1, AKR1C1, DECR2, DBH, COX7A2L, PAPSS2, ASPHD2, ALKBH2, ALDOA, NOX3, DHDH, GCLC, CDO1, CYP2A7, CPT2, ABCC4, EPX, MAT2B, CYBRD1, CYP26C1, DPYD, ALDH1A3, ADH4, ERO1B, DCT, CTBP1, CRYZ, ALDOC, FADS3, DNAJC10, ETFB, CYP46A1, CRYM

Column: fonc-09-00480.nxml--Unnamed_1
Caption: in tumors from the TCGA sample set according to the molecular classification of tumors (**Table 1**)  Breast cancer subtypes show differences in the expression level of mitochondria-related genesGeneOPA1MFN1MFN2DNM1LMTP18/MTFP1YME1L1MID51/MIEF1MARCH5MFFFIS1OMA1MID49/MIEF2BNIP3LPINK1PARK2PPARGC1APPARGC1BSIRT3
Genes (15): PRKN, OPA1, MARCHF5, OMA1, DNM1L, FIS1, MFN1, YME1L1, BNIP3L, PPARGC1A, SIRT3, PINK1, MFN2, MFF, PPARGC1B
